Gene lists read by software from the paper's tables and supplementary files (Rummagene). Names were converted to human gene symbols, whatever the organism studied; row order is not kept.

Genes (187): IL16, STAT4, GZMK, CD79A, XCL1, HLA-DPA1, SH2D1B, IL10RA, IL2RB, CD86, TRAT1, PARVG, MFNG, CD48, FCRL3, ICOS, CD40, HLA-DQA1, TNFRSF4, MZB1, PTPRC, CD27, TBX21, TNFSF4, NKG7, PAG1, CD52, CD2, ICOSLG, PTPRCAP, KLRD1, CD40LG, LILRB1, DOCK11, SIT1, CXCL9, CXCL10, MS4A1, SIRPG, VSIR, CST7, ARHGAP30, KLRK1, LCK, CD5, CXCR3, RIPOR2, PIK3CD, HCST, HLA-DRA, GPR171, PDCD1LG2, TCL1A, GZMA, CD3G, CD53, HLA-DQB1, CFH, LY9, ARHGAP15, HLA-DRB1, GZMB, HLA-A, GIMAP4, GIMAP7, CD70, IFFO1, NCF4, CX3CR1, NLRC3, PVRIG, HAVCR2, JAK2, CD80, PLAC8, CCR7, TRGC1, TNFSF9, SELPLG, CD3E, CD8A, ITGA4, DOCK2, EVI2B, IRF4, TBC1D10C, CD8B, SLAMF6, CCL4, PAX5, THEMIS2, FGFBP2, NLRC5, CD3D, CD244, F5, TAP1, TNFRSF9, IL2RG, GLYR1, LAG3, CD6, ITM2C, FCRL5, ZAP70, GPR18, MPEG1, MAL, GIMAP5, GZMH, CSF2RB, BTLA, KLHL6, KIR2DL4, TAP2, KLRF1, HLA-DMB, CLEC2D, LAT, CCL5, CD28, XCL2, SASH3, KLRC2, CD160, CD38, FYB1, GIMAP6, NCR1, ITK, IRF2, TAPBP, TIGIT, GBP5, HLA-DMA, PLEK, HLA-B, PRKCQ, DOK2, IL7R, LAX1, LPXN, HLA-C, CIITA, MS4A6A, SH2D1A, IKZF1, CX3CL1, NCKAP1L, HCLS1, CD83, IFNG, CFHR1, NCR3, GBP4, SPNS1, CCR2, HLA-DPB1, TRAF3IP3, INPP5D, CD274, CTLA4, VAMP5, STK10, ARHGAP9, B2M, SELL, CD247, CD226, GPSM3, PRF1, ACAP1, PRKCB, NCOR2, EOMES, IRF1, GNLY, SLAMF1, PDCD1, CORO1A, P2RY8, LCP2, CCL3, FASLG, ARHGAP25, CYBB, CXCL11
Column: mmc2.xlsx-Table_S3-Table_S3_List_of_the_gene_sets_others_gene_signatures_can_be_downloaded_from_TISIDB_dataset_http_cis_hku_hk_TISIDB_download_php

Genes (10): MMP11, PRF1, CD274, BTLA, CDH1, ANGPT2, LEPR, MAGEA2, CD8A, MZB1
Column: mmc2.xlsx-Table_S7-Unnamed_1

Genes (10): GZMA, PRLHR, PDCD1LG2, CD200, DERL3, AXL, MAGEA2, CDH3, CD8B, COL11A1
Column: mmc2.xlsx-Table_S7-Unnamed_2

Genes (7): CCL13, NR2F2, C1QTNF3, JSRP1, CLDN4, CD200R1, MAGEA2B
Column: mmc2.xlsx-Table_S7-Unnamed_3

Genes (6): CD27, CCL2, TNFRSF17, MAGEA3, PRL, EPCAM
Column: mmc2.xlsx-Table_S7-Unnamed_4

Genes (7): NRP1, CCL7, MAGEA6, CTHRC1, CD276, ST14, SLAMF7
Column: mmc2.xlsx-Table_S7-Unnamed_5

Genes (6): CD28, MAL2, MAGEA12, ANGPTL5, CDH1, COL12A1
Column: mmc2.xlsx-Table_S7-Unnamed_6

Genes (5): CD40, FAP, COL10A1, IGF1, VIM
Column: mmc2.xlsx-Table_S7-Unnamed_7

Genes (5): COL5A2, CD80, FLT1, SNAI2, TNFRSF10B
Column: mmc2.xlsx-Table_S7-Unnamed_8

Genes (5): IL10, GJB2, CD86, ZEB2, TNFRSF10A
Column: mmc2.xlsx-Table_S7-Unnamed_9

Genes (5): LOXL2, FN1, PLAU, CEACAM1, THBS2
Column: mmc2.xlsx-Table_S7-Unnamed_10

Paper: PMC10788202
